Gene lists read by software from the paper's tables and supplementary files (Rummagene). Names were converted to human gene symbols, whatever the organism studied; row order is not kept.

Genes (272): ABI1 ABI2 ABLIM1 ACO1 ADD1 AGAP3 ANAPC16 ANKMY1 ANKRD10 ANKRD17 APLP2 APP ARAP1 ARFGAP1 ARHGAP21 ARHGEF12 ARL16 ASAP2 ASPH ASPM ATG16L1 ATP11C ATP13A2 ATP13A3 ATP2B4 AUTS2 BCAS3 BCAT1 BCL2L11 BCLAF1 BLTP1 BMP1 BPTF BRD8 BRD9 BRF1 CASP2 CCM2 CCNL2 CDCA7 CELF1 CEP43 CEP57L1 CLASP1 CNNM2 CRELD1 CREM CRIM1 CTNND1 CTTN DCAF6 DDB2 DDR1 DEF8 DENND1A DENND1B DEPDC5 DHX30 DIAPH1 DLG1 DNM2 DOCK7 DSC2 DST DTX2 E2F6 EFHD2 EIF4A2 EIF4G1 EP400 EPB41 EPB41L1 EPB41L2 ESYT2 EVI5 EXD2 EXOC7 FAM135A FAM193B FAM53C FAT1 FGFR1 FKBP7 FLNB FN1 FNBP1 FNIP1 FOXM1 FRA10AC1 FUCA2 G2E3 G3BP2 GAB1 GABBR1 GOLM2 GPBP1L1 GUK1 HDAC10 HYCC1 IP6K2 IRF3 ITGA6 ITGAE KAT2A KIAA0586 KIAA1191 KIF13A KIF23 KIF2A LATS1 LETMD1 LGMN LIMCH1 LRRFIP1 LRRFIP2 LTAP1 LTBP4 MACF1 MAP2K7 MAP4K4 MARK2 MAST4 MBIP MBNL1 MBNL2 MED16 MED24 MED31 MEIS1 MFF MGLL MICAL3 MINK1 MMS19 MOGS MON2 MPPE1 MPRIP MTMR3 MYL6 MYO9B NADK NBEA NDEL1 NEK1 NF2 NFYA NME6 NOP16 NQO2 NT5C2 OGT OSBPL9 PACSIN2 PAM PARP8 PBRM1 PCBP2 PCM1 PCSK6 PICALM PIGT PLAT PLD1 PLEKHG3 PLEKHM2 PLOD2 PLSCR1 PPFIA1 PPP1R12A PPP2R5C PPP3CB PPP3CC PPP6R2 PRDX5 PRELID2 PRRC2B PTK2 PTPRK PXK R3HDM1 RAB11FIP1 RAB11FIP3 RAI14 RALGAPA1 RAPGEF1 RAPGEF6 RBCK1 RBM26 RBMS1 RGL2 RHBDD2 RHOC RNH1 RPRD2 RWDD4 SAMD4A SEC11A SEC24B SEC24C SEC31A SELENBP1 SEMA4F SERGEF SF1 SFSWAP SIPA1L1 SIPA1L2 SKA2 SLX9 SMAP1 SMARCC2 SMARCD1 SMG7 SMPD4 SNX14 SPECC1L SPNS1 SPTAN1 SRD5A1 SREK1 SRPK2 SSBP3 STAU2 STK16 STRADA SULF2 SUN1 SVIL SYNE2 TARS2 TBC1D1 TBC1D9B TBX3 TCF20 TCOF1 THOC5 TIAL1 TLK2 TMEM141 TMEM175 TNIK TNRC18 TNRC6A TONSL TPM1 TRAPPC3 TRIP11 TRRAP TSC2 UBA3 UBE2Q2 UBE4B UBR3 UHRF2 USF2 USP25 USP8 UTRN VPS13D VRK3 WNK1 YBEY YLPM1 ZCCHC7 ZDHHC20 ZFAND5 ZMYND11 ZNF195 ZNF384 ZNF410 ZNF7
Column: 41586_2023_5820_MOESM10_ESM.xlsx-comparison-PD_patients_vs_known_RBFOX2_targets
Caption: genes in the RHO GTPase pathway, which is involved in cellular cytoskeleton organization and migration1**7**  Comparisons of RBFOX2 target genes to known RBFOX2 target genes

Genes (35): ABI1 ADD3 AKAP11 APP ARHGAP17 ATG16L1 BCLAF1 CLSTN1 DEPDC5 DIAPH1 ECT2 ENAH EPB41 EPB41L1 FMNL1 FMNL3 FN1 FOXM1 GOLGA2 KIF23 MPRIP MPZL1 MYL6 MYO18A PPIP5K2 PPP3CB RAB11FIP3 RALGAPA1 SNX14 ST7 SULF2 SYNE2 TPM1 TSC2 UTRN
Column: 41586_2023_5820_MOESM10_ESM.xlsx-comparison-114_gene_merge_vs_known_RBFOX2_targets; 41586_2023_5820_MOESM10_ESM.xlsx-comparison-PD_patients_vs_114_merge_gene
Caption: genes in the RHO GTPase pathway, which is involved in cellular cytoskeleton organization and migration1**7**  Comparisons of RBFOX2 target genes to known RBFOX2 target genes

Genes (22): ABI1 APP ATG16L1 BCLAF1 DEPDC5 DIAPH1 EPB41 EPB41L1 FN1 FOXM1 KIF23 MPRIP MYL6 PPP3CB RAB11FIP3 RALGAPA1 SNX14 SULF2 SYNE2 TPM1 TSC2 UTRN
Column: 41586_2023_5820_MOESM10_ESM.xlsx-comparison-PD_patients_vs_114_merge_genes_vs_known_RBFOX2_target
Caption: genes in the RHO GTPase pathway, which is involved in cellular cytoskeleton organization and migration1**7**  Comparisons of RBFOX2 target genes to known RBFOX2 target genes

Genes (1069): AAMDC AAMP AARS1 AASDHPPT ABCD1 ABCD3 ABCE1 ABCF1 ABCF2 ACADM ACAP2 ACAT1 ACAT2 ACBD3 ACLY ACO2 ACP1 ACSL1 ACSL3 ACSL4 ACTB ADI1 ADRM1 ADSL AGL AGPS AGTRAP AHCY AHSA1 AIMP2 AIP AK2 AKAP12 AKR1B1 AKR7A2 ALDH18A1 ALDH1A2 ALDH1L1 ALDH3A2 ALDH9A1 ALDOA ALYREF AMOT ANKEF1 ANKFY1 ANKRD28 ANKRD54 ANP32A ANP32B ANP32E ANXA11 ANXA5 ANXA6 AP1M1 AP2S1 AP3S1 APEX1 APMAP APOL2 APRT ARCN1 ARF4 ARFGAP2 ARFIP1 ARFIP2 ARHGAP29 ARHGDIA ARHGEF2 ARL1 ARL6IP4 ARL6IP5 ASNS ATG2A ATIC ATP5F1A ATP5F1B ATP5IF1 ATP6V1A ATXN10 ATXN2L BAG2 BASP1 BAX BCAP31 BCLAF1 BLOC1S2 BLTP3A BLVRA BOLA2 BRAT1 BTF3 BUB3 BYSL C11orf98 C1QB C1QBP C1orf35 C8orf33 CACYBP CAD CALD1 CALML5 CALR CALU CAMSAP3 CAND1 CANX CAP1 CAPN2 CAPNS1 CAPRIN1 CAPZA1 CAPZB CARM1 CAT CBLN1 CBR1 CBS CBX3 CCAR2 CCDC110 CCDC124 CCDC88A CCT2 CCT3 CCT4 CCT5 CCT6A CCT7 CCT8 CD2BP2 CDC37 CDC42 CDC42EP4 CDC5L CDK5 CDX4 CEP170 CEP70 CFAP57 CFL1 CGGBP1 CHERP CHMP4A CHMP4B CHMP5 CHMP6 CHMP7 CHORDC1 CIAO2B CISD2 CKAP4 CKAP5 CKB CLASP2 CLIC1 CLINT1 CLNS1A CLPB CLTA CLTB CLTC CMAS CMBL CNBP CNN3 CNOT1 CNOT10 CNP COLGALT1 COMT COPA COPB1 COPB2 COPE COPG1 COPG2 COPRS COPS5 COPZ1 COQ8A COX17 CPNE3 CPT1A CPT2 CRKL CS CSDE1 CSE1L CSMD1 CSNK2A2 CSRP2 CTPS1 CTSZ CTTN CYB5A CYB5R3 CYCS CYP51A1 DARS1 DBI DCAF8 DCTN2 DCTPP1 DDB1 DDOST DDX1 DDX17 DDX20 DDX41 DDX46 DDX5 DDX6 DEK DENR DHCR24 DHCR7 DHRS7 DHX15 DHX9 DIAPH1 DIS3 DLD DNAAF5 DNAH1 DNAJA1 DNAJA2 DNAJA3 DNAJB1 DNAJB11 DNAJC10 DNAJC7 DNAJC8 DNPH1 DPM1 DPM3 DPY19L1 DPY30 DRG1 DSG1 DSP DSTN DTYMK DUSP3 DUT DYNC1H1 DYNC1I2 DYNC1LI1 E2F7 EDC4 EDF1 EEF1A2 EEF1B2 EEF1D EEF1G EEF2 EFTUD2 EIF2B4 EIF2S1 EIF2S2 EIF3A EIF3B EIF3D EIF3E EIF3F EIF3G EIF3I EIF3J EIF3L EIF3M EIF4A3 EIF4B EIF4EBP1 EIF4G1 EIF4G2 EIF4H EIF5B EIF6 ELAVL1 ELMOD2 ELOB ELOC EMD EML4 ENO1 EPB41L2 EPRS1 ERH ERP29 ESD ESYT1 ETF1 ETFA ETFB EWSR1 EXOSC6 EXOSC8 EZR FABP5 FAF2 FAM114A2 FAM50A FANCD2 FANCI FAR1 FARSA FARSB FASN FAU FBXW9 FDPS FEN1 FH FHL1 FIS1 FKBP4 FKBP8 FLNA FMN2 FMR1 FN3KRP FREM1 FRYL FSCN1 FUBP1 FXR1 G3BP1 G3BP2 G6PD GAK GALK1 GANAB GAPDH GART GCN1 GDI1 GDI2 GEMIN2 GEMIN4 GEMIN5 GEMIN6 GEMIN7 GEMIN8 GET3 GIGYF2 GLO1 GLRX5 GLUL GMDS GMPPA GMPS GNB1 GORASP2 GPATCH4 GPHN GPI GPN1 GRHPR GRWD1 GSTM2 GSTM3 GSTO1 GSTP1 GTF2B GTF2F1 GTF2I GTSE1 H1-10 H1-2 H4C1 HACD3 HACL2 HADHA HADHB HAX1 HCFC1 HDDC2 HDGF HDLBP HDX HEBP1 HEBP2 HINT1 HINT3 HMGB1 HMGB2 HMOX2 HNRNPA3 HNRNPAB HNRNPC HNRNPD HNRNPF HNRNPH1 HNRNPK HNRNPM HNRNPU HNRNPUL1 HPRT1 HPX HSD17B10 HSD17B12 HSD17B4 HSDL1 HSDL2 HSP90AA1 HSP90AB1 HSP90B1 HSPA4 HSPA4L HSPA5 HSPA8 HSPA9 HSPB1 HSPD1 HSPE1 HSPH1 HTATIP2 HTATSF1 HUWE1 HYOU1 IARS1 IDH2 IGF2BP1 IGF2BP2 IGF2BP3 IGF2R IK ILF2 ILF3 IMPDH2 IPO4 IPO5 IPO7 IPO8 IQCB1 IRS4 ISOC2 JPT1 JUP KARS1 KCTD12 KCTD17 KCTD2 KCTD5 KDM3B KHSRP KIAA1614 KIF11 KIF2A KIF2C KIF5B KPLCE KPNA2 KPNB1 KPRP LAP3 LARP1 LARS1 LDHA LDHB LMAN2 LMF2 LMNB1 LOXHD1 LPCAT1 LRPPRC LRRC59 LRRFIP1 LSM10 LSM11 LSM12 LSM14A LSM5 LSS LTV1 LUC7L2 LUC7L3 LYPLA1 LYZ MAGED1 MAGED2 MAGOHB MAP1B MAP4 MAPK1IP1L MAPK3 MAPKAP1 MAPRE1 MARCKS MARCKSL1 MAT2A MATR3 MCIDAS MCM2 MCM3 MCM4 MCM5 MCM6 MCM7 MCMBP MDH1 MDH2 MIF MLF2 MMS19 MOB2 MOGS MOV10 MPRIP MRE11 MRPL12 MSH2 MSN MTDH MTHFD1 MTHFD1L MTHFD2 MTMR14 MTOR MTPN MYCBP MYH10 MYH14 MYH9 MYL6 NAMPT NAP1L1 NAP1L4 NAPA NASP NCAPD2 NCBP1 NCBP2 NDFIP1 NDRG1 NDUFAF2 NELFE NET1 NIT1 NKAP NOC4L NONO NOP14 NPEPPS NPM1 NPM3 NSDHL NSF NSFL1C NT5DC2 NTPCR NUCKS1 NUCLEOLIN NUDC NUDT21 NUDT5 NUP93 OAT OBI1 OGT OLA1 OPA1 OTUB1 P4HB PA2G4 PABPC1 PABPC4 PAFAH1B2 PAFAH1B3 PAICS PARK7 PARP1 PCBP1 PCBP2 PCDH9 PCMT1 PCNA PCNP PCYOX1 PCYOX1L PCYT1A PDAP1 PDCD2 PDCD2L PDCD5 PDCD6 PDCD6IP PDIA3 PDIA4 PDIA6 PDLIM1 PDXDC1 PEBP1 PELO PFAS PFDN2 PFKFB3 PFKFB4 PFKL PFKM PFKP PFN1 PFN2 PGK1 PGM3 PGP PGRMC1 PGRMC2 PHF5A PHF6 PHGDH PHKA1 PHKA2 PHKB PHKG2 PHPT1 PKM PKN2 PKN3 PLBD2 PLG PLIN2 PLIN3 PLS3 PNMA2 PNP POLD1 POLR2H PON2 PPA1 PPAT PPIA PPIB PPIL4 PPM1B PPM1G PPOX PPP1CC PPP1R12A PPP1R7 PPP2R1A PPP2R1B PPP2R2A PPP6C PPP6R2 PRC1 PRDX1 PRDX2 PRDX3 PRDX5 PRDX6 PRKACB PRKAR1A PRKCSH PRKD1 PRKDC PRMT5 PRPF19 PRPF31 PRPF8 PRPS1 PRPSAP1 PRPSAP2 PRRC1 PRRC2C PRXL2A PSAT1 PSMA1 PSMA2 PSMA3 PSMA4 PSMA5 PSMA6 PSMA7 PSMB1 PSMB2 PSMB3 PSMB4 PSMB5 PSMB6 PSMC1 PSMC2 PSMC3 PSMC4 PSMC5 PSMC6 PSMD1 PSMD10 PSMD11 PSMD12 PSMD13 PSMD14 PSMD2 PSMD3 PSMD4 PSMD6 PSMD7 PSMD8 PSME1 PSME2 PSME3 PSMG1 PSPC1 PSPH PTBP1 PTGES2 PTGES3 PTMA PTPMT1 PTPN11 PYCR1 PYCR2 PYGL QKI QPCT RAB10 RAB13 RAB14 RAB18 RAB1A RAB21 RAB32 RAB34 RAB35 RAB39A RAB3GAP1 RAB3GAP2 RAB4A RAB5A RAB5B RAB5C RAB6A RAB6B RAB7A RAB8A RACK1 RAI14 RAN RANBP1 RAP1A RAP1B RARS1 RAVER1 RBBP4 RBBP7 RBM10 RBM17 RBM22 RBM39 RBX1 RCC2 RCN1 RCN2 RDH11 REPIN1 RFC2 RFC3 RFC4 RHOA RHOC RHOG RIOK1 RNF126 RNGTT RNH1 RNPS1 RO60 ROCK1 RP9 RPA3 RPL10 RPL10A RPL11 RPL12 RPL13 RPL14 RPL15 RPL18 RPL18A RPL19 RPL21 RPL22 RPL22L1 RPL23 RPL23A RPL24 RPL27 RPL27A RPL28 RPL29 RPL3 RPL30 RPL31 RPL32 RPL34 RPL35 RPL35A RPL36 RPL38 RPL4 RPL5 RPL6 RPL7 RPL7A RPL8 RPL9 RPLP1 RPLP2 RPN1 RPN2 RPRD1B RPS11 RPS12 RPS13 RPS14 RPS15 RPS15A RPS16 RPS17 RPS18 RPS19 RPS2 RPS20 RPS21 RPS23 RPS24 RPS25 RPS27 RPS27L RPS28 RPS29 RPS3 RPS3A RPS4X RPS5 RPS6 RPS7 RPS8 RPS9 RPSA RRM1 RRM2 RTCB RTN4 RTRAF RUVBL1 RUVBL2 S100A11 S100A8 S100A9 SACM1L SAE1 SAMHD1 SAR1A SARNP SART1 SART3 SCAMP2 SCAMP3 SCFD1 SCP2 SCYL1 SCYL2 SDE2 SEC13 SEC22B SELENOM SERBP1 SERPINH1 SF1 SF3B1 SF3B2 SF3B3 SF3B4 SF3B5 SF3B6 SFN SFPQ SGTA SH3GLB1 SH3GLB2 SKP1 SLK SMC1A SMC2 SMC4 SNAP29 SNCA SNCB SND1 SNRNP200 SNRNP70 SNRPA SNRPD1 SNRPD2 SNRPD3 SNRPE SNRPF SNX2 SNX6 SPART SPIN1 SPIN3 SPINDOC SPTBN2 SRI SRM SRP14 SRP19 SRP54 SRP68 SRP72 SRPRB SRRM2 SRRT SRSF1 SRSF3 SRSF6 SRSF7 SSB SSBP1 STAU1 STIP1 STK38 STK38L STMN1 STRAP STT3A STX17 STX5 SUB1 SUGT1 SUPT16H SURF4 SYAP1 SYNCRIP TACC1 TAF1D TAF4 TAGLN2 TALDO1 TARS1 TARS2 TBC1D4 TBCA TBCB TCP1 TFRC THEM6 THOC2 THRAP3 TIMCC TIMM44 TIPRL TKT TLN1 TMED10 TMED9 TMEM109 TMEM263 TMEM33 TMPO TMSB10 TMT1A TMX1 TNPO1 TOM1 TOP1 TOR1AIP1 TPD52 TPD52L1 TPD52L2 TPI1 TPM1 TPM3 TPR TPT1 TRAFD1 TRAP1 TRIM21 TRIM27 TRIM28 TRIM4 TRIM65 TRIP11 TRIP13 TRIP6 TRMT1 TRMT1L TSN TTC27 TUBA1A TUBA1B TUBA4A TUBAL3 TUBB TUBB2A TUBB2B TUBB4A TUBB4B TUBB6 TUBB8 TUFM TWF1 TXN TXNDC12 TXNDC5 U2AF1 U2AF2 U2SURP UACA UBA1 UBA6 UBAP2L UBE2K UBE2M UBL4A UBR5 UCHL1 UCHL3 UCHL5 UGGT1 UPF1 USO1 USP10 USP5 USP7 USP9X UTS2 VAPA VAPB VARS1 VAT1 VCL VCP VPS13A VPS13C VPS13D VPS35 VTA1 WARS1 WDR26 WDR77 XIRP1 XPO1 XPO5 XRCC5 XRCC6 XRN2 YARS1 YBX1 YBX3 YIPF4 YIPF5 YKT6 YWHAB YWHAE YWHAG YWHAH YWHAQ YWHAZ ZC3H15 ZC3HAV1 ZMPSTE24 ZNF24 ZNF546 ZNF622 ZRANB2 ZW10
Column: 41586_2023_5820_MOESM12_ESM.xlsx-Identified_Proteins-Gene_names
Caption: isoforms (Extended Data Fig. 10a and Supplementary Table 8). Using the AlphaFold structure prediction tool3**9**  Mass spectrometry analysis for MPRIP isoforms

Genes (1093): AAMDC AAMP AARS1 AASDHPPT ABCD1 ABCD3 ABCE1 ABCF1 ABCF2 ACADM ACAP2 ACAT1 ACAT2 ACBD3 ACLY ACO2 ACP1 ACSL1 ACSL3 ACSL4 ACTB ADI1 ADRM1 ADSL AGL AGPS AGTRAP AHCY AHSA1 AIMP2 AIP AK2 AKAP12 AKR1B1 AKR7A2 ALB ALDH18A1 ALDH1A2 ALDH1L1 ALDH3A2 ALDH9A1 ALDOA ALYREF AMOT ANKEF1 ANKFY1 ANKRD28 ANKRD54 ANP32A ANP32B ANP32E ANXA11 ANXA5 ANXA6 AP1M1 AP2S1 AP3S1 APEX1 APMAP APOL2 APRT ARCN1 ARF4 ARFGAP2 ARFIP1 ARFIP2 ARHGAP29 ARHGDIA ARHGEF2 ARL1 ARL6IP4 ARL6IP5 ARSH ASNS ATG2A ATIC ATP5F1A ATP5F1B ATP5IF1 ATP6V1A ATXN10 ATXN2L BAG2 BASP1 BAX BCAP31 BCLAF1 BLOC1S2 BLTP3A BLVRA BOLA2 BRAT1 BTF3 BUB3 BYSL C11orf98 C1QB C1QBP C1orf35 C8orf33 CACYBP CAD CALD1 CALML5 CALR CALU CAMSAP3 CAND1 CANX CAP1 CAPN2 CAPNS1 CAPRIN1 CAPZA1 CAPZB CARM1 CAT CBLN1 CBR1 CBS CBX3 CCAR2 CCDC110 CCDC124 CCDC88A CCT2 CCT3 CCT4 CCT5 CCT6A CCT7 CCT8 CD2BP2 CDC37 CDC42 CDC42EP4 CDC5L CDK5 CDX4 CENPI CEP170 CEP70 CFAP57 CFL1 CGGBP1 CHERP CHMP4A CHMP4B CHMP5 CHMP6 CHMP7 CHORDC1 CIAO2B CISD2 CKAP4 CKAP5 CKB CLASP2 CLIC1 CLINT1 CLNS1A CLPB CLTA CLTB CLTC CMAS CMBL CNBP CNN3 CNOT1 CNOT10 CNP COLGALT1 COMT COPA COPB1 COPB2 COPE COPG1 COPG2 COPRS COPS5 COPZ1 COQ8A COX17 CPNE3 CPT1A CPT2 CRKL CS CSDE1 CSE1L CSMD1 CSNK2A2 CSRP2 CTPS1 CTSZ CTTN CYB5A CYB5R3 CYCS CYP51A1 DARS1 DBI DCAF8 DCTN2 DCTPP1 DDB1 DDOST DDX1 DDX17 DDX20 DDX41 DDX46 DDX5 DDX6 DEK DENR DHCR24 DHCR7 DHRS7 DHX15 DHX9 DIAPH1 DIS3 DLD DNAAF5 DNAH1 DNAJA1 DNAJA2 DNAJA3 DNAJB1 DNAJB11 DNAJC10 DNAJC7 DNAJC8 DNPH1 DPM1 DPM3 DPY19L1 DPY30 DRG1 DSG1 DSP DSTN DTYMK DUSP3 DUT DYNC1H1 DYNC1I2 DYNC1LI1 E2F7 EDC4 EDF1 EEF1A2 EEF1B2 EEF1D EEF1G EEF2 EFTUD2 EIF2B4 EIF2S1 EIF2S2 EIF3A EIF3B EIF3D EIF3E EIF3F EIF3G EIF3I EIF3J EIF3L EIF3M EIF4A3 EIF4B EIF4EBP1 EIF4G1 EIF4G2 EIF4H EIF5B EIF6 ELAVL1 ELMOD2 ELOB ELOC EMD EML4 ENO1 EPB41L2 EPRS1 ERH ERP29 ESD ESYT1 ETF1 ETFA ETFB EWSR1 EXOSC6 EXOSC8 EZR FABP5 FAF2 FAM114A2 FAM50A FANCD2 FANCI FAR1 FARSA FARSB FASN FAU FBXW9 FDPS FEN1 FH FHL1 FIS1 FKBP4 FKBP8 FLG2 FLNA FMN2 FMR1 FN3KRP FREM1 FRYL FSCN1 FUBP1 FXR1 G3BP1 G3BP2 G6PD GAK GALK1 GANAB GAPDH GART GCN1 GDI1 GDI2 GEMIN2 GEMIN4 GEMIN5 GEMIN6 GEMIN7 GEMIN8 GET3 GIGYF2 GLO1 GLRX5 GLUL GMDS GMPPA GMPS GNB1 GORASP2 GPATCH4 GPHN GPI GPN1 GRHPR GRWD1 GSTM2 GSTM3 GSTO1 GSTP1 GTF2B GTF2F1 GTF2I GTSE1 H1-10 H1-2 H4C1 HACD3 HACL2 HADHA HADHB HAX1 HCFC1 HDDC2 HDGF HDLBP HDX HEBP1 HEBP2 HINT1 HINT3 HMGB1 HMGB2 HMOX2 HNRNPA3 HNRNPAB HNRNPC HNRNPD HNRNPF HNRNPH1 HNRNPK HNRNPM HNRNPU HNRNPUL1 HPRT1 HPX HRNR HSD17B10 HSD17B12 HSD17B4 HSDL1 HSDL2 HSP90AA1 HSP90AB1 HSP90B1 HSPA4 HSPA4L HSPA5 HSPA8 HSPA9 HSPB1 HSPD1 HSPE1 HSPH1 HTATIP2 HTATSF1 HUWE1 HYOU1 IARS1 IDH2 IGF2BP1 IGF2BP2 IGF2BP3 IGF2R IK ILF2 ILF3 IMPDH2 IPO4 IPO5 IPO7 IPO8 IQCB1 IRS4 ISOC2 JPT1 JUP KARS1 KCTD12 KCTD17 KCTD2 KCTD5 KDM3B KHSRP KIAA1614 KIF11 KIF2A KIF2C KIF5B KPLCE KPNA2 KPNB1 KPRP KRT1 KRT10 KRT14 KRT16 KRT17 KRT2 KRT5 KRT6A KRT6C KRT73 KRT78 KRT9 LAP3 LARP1 LARS1 LDHA LDHB LMAN2 LMF2 LMNB1 LOXHD1 LPCAT1 LRPPRC LRRC59 LRRCC1 LRRFIP1 LSM10 LSM11 LSM12 LSM14A LSM5 LSS LTV1 LUC7L2 LUC7L3 LYPLA1 LYZ MAGED1 MAGED2 MAGOHB MAP1B MAP4 MAPK1IP1L MAPK3 MAPKAP1 MAPRE1 MARCKS MARCKSL1 MAT2A MATR3 MCIDAS MCM2 MCM3 MCM4 MCM5 MCM6 MCM7 MCMBP MDH1 MDH2 MIF MLF2 MMS19 MOB2 MOGS MORC3 MOV10 MPRIP MRE11 MRPL12 MSH2 MSN MTDH MTHFD1 MTHFD1L MTHFD2 MTMR14 MTOR MTPN MYCBP MYH10 MYH14 MYH9 MYL6 NAMPT NAP1L1 NAP1L4 NAPA NASP NCAPD2 NCBP1 NCBP2 NDFIP1 NDRG1 NDUFAF2 NELFE NET1 NIT1 NKAP NOC4L NONO NOP14 NPEPPS NPM1 NPM3 NSDHL NSF NSFL1C NT5DC2 NTPCR NUCKS1 NUCLEOLIN NUDC NUDT21 NUDT5 NUP93 OAT OBI1 OGT OLA1 OPA1 OTUB1 P4HB PA2G4 PABPC1 PABPC4 PAFAH1B2 PAFAH1B3 PAICS PARK7 PARP1 PARS2 PCBP1 PCBP2 PCDH9 PCMT1 PCNA PCNP PCYOX1 PCYOX1L PCYT1A PDAP1 PDCD2 PDCD2L PDCD5 PDCD6 PDCD6IP PDIA3 PDIA4 PDIA6 PDLIM1 PDXDC1 PEBP1 PELO PFAS PFDN2 PFKFB3 PFKFB4 PFKL PFKM PFKP PFN1 PFN2 PGK1 PGM3 PGP PGRMC1 PGRMC2 PHF5A PHF6 PHGDH PHKA1 PHKA2 PHKB PHKG2 PHPT1 PKM PKN2 PKN3 PLBD2 PLG PLIN2 PLIN3 PLS3 PNMA2 PNP POLD1 POLR2H PON2 PPA1 PPAT PPIA PPIB PPIL4 PPM1B PPM1G PPOX PPP1CC PPP1R12A PPP1R7 PPP2R1A PPP2R1B PPP2R2A PPP6C PPP6R2 PRC1 PRDX1 PRDX2 PRDX3 PRDX5 PRDX6 PRKACB PRKAR1A PRKCSH PRKD1 PRKDC PRMT5 PRPF19 PRPF31 PRPF8 PRPS1 PRPSAP1 PRPSAP2 PRRC1 PRRC2C PRXL2A PSAT1 PSMA1 PSMA2 PSMA3 PSMA4 PSMA5 PSMA6 PSMA7 PSMB1 PSMB2 PSMB3 PSMB4 PSMB5 PSMB6 PSMC1 PSMC2 PSMC3 PSMC4 PSMC5 PSMC6 PSMD1 PSMD10 PSMD11 PSMD12 PSMD13 PSMD14 PSMD2 PSMD3 PSMD4 PSMD6 PSMD7 PSMD8 PSME1 PSME2 PSME3 PSMG1 PSPC1 PSPH PTBP1 PTGES2 PTGES3 PTMA PTPMT1 PTPN11 PYCR1 PYCR2 PYGL QKI QPCT RAB10 RAB13 RAB14 RAB18 RAB1A RAB21 RAB32 RAB34 RAB35 RAB39A RAB3GAP1 RAB3GAP2 RAB4A RAB5A RAB5B RAB5C RAB6A RAB6B RAB7A RAB8A RACK1 RAI14 RAN RANBP1 RAP1A RAP1B RARS1 RAVER1 RBBP4 RBBP7 RBM10 RBM17 RBM22 RBM39 RBX1 RCC2 RCN1 RCN2 RDH11 REPIN1 RFC2 RFC3 RFC4 RGS7BP RHOA RHOC RHOG RIOK1 RNF126 RNGTT RNH1 RNPS1 RO60 ROCK1 RP9 RPA3 RPL10 RPL10A RPL11 RPL12 RPL13 RPL14 RPL15 RPL18 RPL18A RPL19 RPL21 RPL22 RPL22L1 RPL23 RPL23A RPL24 RPL27 RPL27A RPL28 RPL29 RPL3 RPL30 RPL31 RPL32 RPL34 RPL35 RPL35A RPL36 RPL38 RPL4 RPL5 RPL6 RPL7 RPL7A RPL8 RPL9 RPLP1 RPLP2 RPN1 RPN2 RPRD1B RPS11 RPS12 RPS13 RPS14 RPS15 RPS15A RPS16 RPS17 RPS18 RPS19 RPS2 RPS20 RPS21 RPS23 RPS24 RPS25 RPS27 RPS27L RPS28 RPS29 RPS3 RPS3A RPS4X RPS5 RPS6 RPS7 RPS8 RPS9 RPSA RRM1 RRM2 RTCB RTN4 RTRAF RUVBL1 RUVBL2 S100A11 S100A8 S100A9 SACM1L SAE1 SAMHD1 SAR1A SARNP SART1 SART3 SCAMP2 SCAMP3 SCFD1 SCP2 SCYL1 SCYL2 SDE2 SEC13 SEC22B SELENOM SERBP1 SERPINH1 SF1 SF3B1 SF3B2 SF3B3 SF3B4 SF3B5 SF3B6 SFN SFPQ SGTA SH3GLB1 SH3GLB2 SKP1 SLK SMC1A SMC2 SMC4 SNAP29 SNCA SNCB SND1 SNRNP200 SNRNP70 SNRPA SNRPD1 SNRPD2 SNRPD3 SNRPE SNRPF SNX2 SNX6 SPART SPIN1 SPIN3 SPINDOC SPTBN2 SRI SRM SRP14 SRP19 SRP54 SRP68 SRP72 SRPRB SRRM2 SRRT SRSF1 SRSF3 SRSF6 SRSF7 SSB SSBP1 STAU1 STIP1 STK38 STK38L STMN1 STRAP STT3A STX17 STX5 SUB1 SUGT1 SUPT16H SURF4 SYAP1 SYNCRIP TACC1 TAF1D TAF4 TAGLN2 TALDO1 TARS1 TARS2 TBC1D4 TBCA TBCB TCP1 TFRC THEM6 THOC2 THRAP3 TIMCC TIMM44 TIPRL TKT TLN1 TMC2 TMED10 TMED9 TMEM109 TMEM200A TMEM263 TMEM33 TMPO TMSB10 TMT1A TMX1 TNPO1 TOM1 TOP1 TOR1AIP1 TPD52 TPD52L1 TPD52L2 TPI1 TPM1 TPM3 TPR TPT1 TRAFD1 TRAP1 TRIM21 TRIM27 TRIM28 TRIM4 TRIM65 TRIP11 TRIP13 TRIP6 TRMT1 TRMT1L TSN TTC27 TUBA1A TUBA1B TUBA4A TUBAL3 TUBB TUBB2A TUBB2B TUBB4A TUBB4B TUBB6 TUBB8 TUFM TWF1 TXN TXNDC12 TXNDC5 U2AF1 U2AF2 U2SURP UACA UBA1 UBA6 UBAP2L UBE2K UBE2M UBL4A UBR5 UCHL1 UCHL3 UCHL5 UGGT1 UPF1 USO1 USP10 USP5 USP7 USP9X UTS2 VAPA VAPB VARS1 VAT1 VCL VCP VPS13A VPS13C VPS13D VPS35 VTA1 WARS1 WDR26 WDR77 XIRP1 XPO1 XPO5 XRCC5 XRCC6 XRN2 YARS1 YBX1 YBX3 YIPF4 YIPF5 YKT6 YWHAB YWHAE YWHAG YWHAH YWHAQ YWHAZ ZC3H15 ZC3HAV1 ZMPSTE24 ZNF24 ZNF518B ZNF546 ZNF622 ZRANB2 ZW10
Column: 41586_2023_5820_MOESM12_ESM.xlsx-All_Protein_Data-Gene_names
Caption: isoforms (Extended Data Fig. 10a and Supplementary Table 8). Using the AlphaFold structure prediction tool3**9**  Mass spectrometry analysis for MPRIP isoforms

Paper: PMC10156590 (part 1 of 2)
